Source: Rummagene, which extracts columns of genes from supplementary tables. Genes are given as human symbols even where the study used another organism, and not in the table's order.

Genes (12): AQP1 AQP10 AQP11 AQP12A AQP2 AQP3 AQP4 AQP5 AQP6 AQP7 AQP8 AQP9
Column: 424_2018_Article_2232.nxml--AQP
Caption: lung seems to be quite conserved between mice, rat, and human (summarized in Table **2**)  AQP localization in the lungAQP1RatHumanAQP3AQP4AQP5

Paper: PMC6435619
